Paper: PMC10294232
Source: Rummagene, which extracts columns of genes from supplementary tables. Genes are given as human symbols even where the study used another organism, and not in the table's order.

Column: Table_1.xlsx-B-diagnostic_biomarkers-SS; Table_1.xlsx-C-details_of_identified_genes-name
Caption: and 10 Chinese healthy controls (the result of the Ct values was shown in **Supplementary Table S1**)  Click here for additional data file
Genes (7): HES4, IFI27, LY6E, OTOF, TTC21A, XAF1, ZCCHC2

Column: Table_1.xlsx-B-diagnostic_biomarkers-SLE
Caption: and 10 Chinese healthy controls (the result of the Ct values was shown in **Supplementary Table S1**)  Click here for additional data file
Genes (6): ABCB1, EIF2AK2, HERC6, ID3, IFI27, PLSCR1

Column: fimmu-14-1023248.pdf-97-ZCCHC2
Genes (20): ANKRD22, BATF2, EIF2AK2, GBP1, GBP4, GBP5, HERC6, IFI35, IFI44, IFI6, IFIH1, IFIT2, IFITM3, LAMP3, MT1A, MYOM2, OTOF, STAT1, TTC21A, USP18
